Paper: PMC12055336
Source: Rummagene, which extracts columns of genes from supplementary tables. Genes are given as human symbols even where the study used another organism, and not in the table's order.

Column: EHF2-12-1893-s001.docx-0-Proteins
Genes (22): ACTA2, ACVRL1, ADM, ANGPTL4, CCL21, CKAP4, CLEC14A, EDA2R, GDF15, IGFBP4, LTBP2, NPPB, PGF, PLAUR, RNASE4, RSPO3, SCARF2, SHISA5, TFF3, TNFRSF10B, TNFRSF19, WFDC2

Column: EHF2-12-1893-s001.docx-1-Proteins
Genes (68): ACE2, ACHE, ACVRL1, ADAMTSL2, ADM, ANGPT2, ANGPTL4, BMP10, C1QTNF5, C4BPB, C7, CAPN3, CASP2, CD302, CDH5, CFD, CHCHD10, CLNS1A, CLSTN2, COL4A1, COL5A1, CRIM1, CRIP2, CRTAM, CSPG4, DTX3, EDN1, ENG, ERBB2, ESM1, FABP3, FABP4, FST, GGT1, GGT5, GORASP2, GSN, HSPB1, IGF2R, IGFBP6, IGFBP7, IGSF21, IL17C, ILKAP, ITGB7, LARP1, LMNB2, LTB, MFAP3L, MYL3, NAGK, NOTCH2, NPM1, NPTN, NT5C, NT5C3A, NTF4, PALM, PKD2, PLXDC1, SCARB1, SCT, SEMA6C, SIGLEC7, SRPK2, SUOX, THBD, TNFRSF10A
